Paper: PMC2996966
Gene lists read by software from the paper's tables and supplementary files (Rummagene). Names were converted to human gene symbols, whatever the organism studied; row order is not kept.

Column: 1471-2164-11-272-S2.XLS-All-TableS2_Lists_of_genes_in_all_comparisons_categorized_by_function; 1471-2164-11-272-S2.XLS-UvsUSTS-U_vs_USTS
Caption: analysis to confirm the most important changes detected in the microarray data. Additional file **2**  Additional file 2Table S2: Lists of genes in all comparisons categorized by function. On the first worksheet, there is a list of genes in all comparisons categorized by function. On the second through fifth worksheets, the list of genes from each comparison with a brief description of gene function obtained from NCBI's Entrez Gene is provided. For each comparison, induction or repression refers to the changes in gene expression in the second treatment relative to the first treatment. Each worksheet can be accessed by clicking on the tabs at the bottom of the Excel page  Click here for file
Genes (120): GSTT1, BCL2L13, NLRP12, PTPRZ1, DNASE1, CDC42, RELA, RABEP1, PTPN6, GZMB, NPM1, TNC, DDX41, DEDD2, ELMO3, XRCC1, YWHAZ, CASP9, PECR, FAIM, DAP, SON, FCMR, TSPOAP1, ADGRE1, PTGES, DEDD, RHOB, TP53I11, SPHK2, ADRA1A, CD38, LTBP4, TP63, TFDP1, OPA1, GULP1, NAE1, IKBKG, NLRC4, DNASE2, NFKBIA, BCL2L11, DFFB, SLIT1, AIFM2, FBLN5, YWHAH, SGPL1, IER3, ERCC2, PRODH, TRAF6, C6, C8G, GADD45G, NOL3, DIABLO, TNFAIP8, PCNA, BMF, PRF1, NOS2, TRAF2, MATN4, CUL1, PCBP4, DCC, EDARADD, TPT1, TRIM37, ADORA1, NLRP3, ITGB2, IAPP, PDCD5, MDM2, APP, LTBP3, NAIP, ELMO2, ARHGEF6, LYZ, PPP2R1A, IP6K3, GLRX2, TP53BP2, HSPG2, DLL4, CASP3, TUBB, CIITA, GPX1, NLRP1, EMP1, RBBP4, PEA15, BECN1, BID, ANK1, AFG3L2, DNAJA3, CTNNBL1, NDUFA13, ELMO1, GZMM, APOE, ENC1, APTX, ADORA2A, GRB2, ANK3, APAF1, ADGRE2, SEMA6A, UNC5D, MATN3, ID1, TP53AIP1, C8B

Column: 1471-2164-11-272-S2.XLS-All-Unnamed_1
Genes (134): BAG4, FBLN5, CLUL1, TNC, TPT1, BFAR, CELSR1, GRB2, E2F3, SPATA4, PTPN6, XIAP, NCKAP1, FAIM, ANK3, DFFA, CIDEC, MCM4, TFDP2, RELA, DUSP22, ELMO1, ACIN1, SPHK2, TMBIM6, BAK1, GULP1, GAS6, GADD45A, CYCS, FXR1, CSRNP1, BCL2, APAF1, EDARADD, RPL13A, MKI67, CD14, DAXX, MAL, PROS1, TRAF4, CTNNBL1, NMI, CELSR2, ABI2, MGST1, TIAL1, CARD8, NAIP, GRB10, BECN1, BIRC5, PPP2R1B, SULF1, TNFAIP8, YWHAZ, BIRC7, SH3GLB1, YME1L1, NFKB2, BCL2L13, ATG12, NLRP1, GSTO1, CTNNAL1, CASP10, CUL2, JUN, RBL2, YWHAH, APP, CSE1L, UNC5D, CRADD, ARHGEF6, SEMA6A, CD2, APLP1, TNFAIP3, GSTM1, CASP1, STAT1, FAF1, RAD51, MDM2, MAEA, SPOP, ANK1, ERCC2, LTBP2, MAGI3, MATN3, TNFRSF12A, ZNF346, PDCD2, ELMO3, ANGPTL4, HSPG2, NOD2, SETX, CFLAR, PEA15, TAX1BP1, KNG1, RAD23B, CDC37, APOE, RAD17, BCL2L11, OPA1, MCM6, IKBKG, ELMO2, DNAJA3, TNFRSF11B, THOC1, XRCC5, XRCC4, CARD14, PCBP4, EDIL3, FCMR, TRIM37, DNAJB13, CASP8, NFKBIA, RHOB, ADGRE2, RTN4, NLRC4, SIAH1, DEDD2, CSRNP3

Column: 1471-2164-11-272-S2.XLS-All-Unnamed_2
Genes (164): BCAP29, CFLAR, BEX3, DLL4, PTPN6, XRCC1, TRIM37, PCNA, EDARADD, NEDD8, HTRA2, FOXO3, ERCC2, APP, ABI2, APOE, PDCD1, CUL3, ACIN1, NLRP12, SULF1, CASP2, GAS6, ZNF346, TRAF3, SEMA6A, NFKBIA, CARD14, MDM2, TIA1, ATG12, SEMA4D, CARD8, RBBP5, PEA15, LTBP3, GLRX2, ADGRE1, TRAF6, MATN2, JUN, CUL1, THOC1, IER3, PRLR, BID, DDX41, PIN1, MTCH1, SIPA1, ALOX15B, BNIP3L, SERPINB2, FOSL2, ELMO2, MDM4, JUND, TESMIN, DNASE1L3, NCKAP1, PPP1R15A, FXR1, ELMO3, OPA1, MGST1, DIABLO, HSPG2, CRADD, BCL2L1, TP53AIP1, BCAP31, DAXX, LYZ, GZMH, AIFM2, MAL, PDE1B, YME1L1, GRB2, MYO18A, YWHAZ, PPP2R1A, ADRA1A, SLIT1, BCL2, APAF1, TPT1, PDCD4, TNFRSF12A, PTGES, TP53BP2, ANK3, RPL13A, GULP1, LITAF, GSTO1, TIAL1, DUSP22, CIITA, PRODH, RBBP6, DCC, SPHK2, TFDP2, GRB10, ELMOD2, ADORA1, MCM6, CSRNP3, DNAJA3, DIDO1, SETX, TFDP1, NAE1, FAIM2, PSEN2, CSRNP1, CASP1, ARHGEF6, NME6, TNC, NPM1, PPP2CA, MATN3, ESPL1, NID2, EDIL3, CLUL1, XRCC3, RTN4, ELMO1, CYCS, MYBL2, RELA, MCM5, EMP1, RBBP4, HEG1, MAEA, CUL4A, STAT1, SON, BOK, NFKB2, TRAF4, ID1, C6, TRAF2, RHOB, CASP9, ERCC3, BCL2L11, PIDD1, SIAH1, SIRT1, MMD2, GSR, BIRC2, GADD45A, BAX, TNFAIP3, CD38, BCL2L2, TP63

Column: 1471-2164-11-272-S2.XLS-All-Unnamed_3
Genes (66): UNC13B, ANK3, CUL2, TAX1BP1, HDAC3, DPF3, TMBIM6, CIDEA, SPOP, CGB5, EFEMP1, ATG12, GPX1, APTX, YWHAZ, PTPN6, RELA, PRODH, NOD2, PCNA, NLRP12, TIAL1, DFFB, TSPOAP1, LIMS1, CASP10, TP53AIP1, TP53BP2, CD2, ERCC3, BAX, DEDD, ACIN1, ERCC2, XRCC5, CDC37, ADORA2A, CUL3, BCL2L13, TFDP2, ELMO2, POR, IKBKG, VDAC1, KNG1, TP63, GSTA1, NOS2, LITAF, APAF1, USP7, CELSR2, NME5, CASP4, NLRP1, DDX41, SERPINB2, NLRP3, HDAC1, TRAF3, ADRA1A, CASP6, TFDP1, RTN4, RAD23B, CSRNP3

Column: 1471-2164-11-272-S2.XLS-UvsWT-U_vs_WT
Genes (135): ANK3, APP, FCMR, GSTM1, APAF1, TNFRSF12A, NMI, DAXX, BCL2L11, CSRNP3, FAIM, MKI67, NLRC4, DUSP22, PPP2R1B, TPT1, CRADD, RELA, TIAL1, NLRP1, YME1L1, ADGRE2, XIAP, GADD45A, CDC37, XRCC4, CASP10, PTPN6, STAT1, TNFAIP8, BAG4, NAIP, MCL1, E2F3, RHOB, SPOP, SH3GLB1, TNFAIP3, TFDP2, SEMA6A, CLUL1, DNAJA3, ABI2, ATG12, LTBP2, BECN1, YWHAZ, CD14, TNC, SULF1, CASP1, MAL, NFKB2, RAD23B, BAK1, CSE1L, FBLN5, DFFA, PEA15, HSPG2, CTNNBL1, GRB2, MATN3, ANGPTL4, THOC1, CYCS, MDM2, CD2, ACIN1, CSRNP1, MCM6, BIRC7, CUL2, BCL2, SETX, PDCD2, PROS1, KNG1, GSTO1, ELMO1, RTN4, NFKBIA, BCL2L13, JUN, FXR1, FAF1, UNC5D, NOD2, TMBIM6, EDIL3, GAS6, SPHK2, RAD51, APOE, ARHGEF6, ANK1, CIDEC, XRCC5, EDARADD, CFLAR, IKBKG, RAD17, ERCC2, ELMO2, CARD14, SPATA4, OPA1, MGST1, MAEA, CTNNAL1, GRB10, BIRC5, CELSR2, GULP1, ELMO3, SIAH1, DEDD2, PCBP4, TRAF4, YWHAH, APLP1, MCM4, CARD8, TNFRSF11B, CELSR1, TRIM37, NCKAP1, ZNF346, BFAR, TAX1BP1, DNAJB13, RPL13A, MAGI3, CASP8, RBL2

Column: 1471-2164-11-272-S2.XLS-USTSvsWTSTS-USTS_vs_WTSTS
Genes (167): GSR, MATN3, NLRP12, PPP2CA, PDCD4, XRCC1, ID1, BCAP31, GADD45A, MCL1, CUL4A, TPT1, GRB10, CIITA, CLUL1, RBBP5, RBBP4, CUL1, HEG1, MAEA, PTGES, RHOB, EDIL3, SON, OPA1, TP53AIP1, JUN, ARHGEF6, MMD2, DLL4, GLRX2, DIABLO, ANK3, CSRNP3, C6, MCM5, TFDP2, BOK, TIA1, ERCC2, ESPL1, NEDD8, NFKB2, DDX41, TRAF4, ABI2, GULP1, CFLAR, MGST1, TP53BP2, ALOX15B, BID, NCKAP1, CUL3, MDM2, DNAJA3, BEX3, PPP1R15A, BCL2L11, PEA15, TRAF6, ENC1, SEMA4D, DIDO1, AIFM2, CASP1, PIDD1, BNIP3L, DUSP22, ELMOD2, NPM1, NFKBIA, SLIT1, MCM6, PTPN6, ELMO2, RBBP6, TESMIN, APP, NAE1, SIRT1, BCL2L1, ELMO1, MDM4, GZMH, DAXX, EMP1, YWHAZ, CSRNP1, TP63, FXR1, IER3, CYCS, FOXO3, HSPG2, THOC1, STAT1, BCL2L2, NME6, DCC, SULF1, NID2, TNC, XRCC3, LITAF, HTRA2, CARD14, ATG12, SETX, ZNF346, LTBP3, GSTO1, TRIM37, YME1L1, PCNA, RPL13A, APAF1, MATN2, PRODH, FOSL2, SERPINB2, CARD8, TRAF2, LYZ, NLRP1, MYO18A, PRLR, FAIM2, SPHK2, TNFAIP3, TNFRSF12A, MYBL2, PDCD1, BIRC2, RELA, MTCH1, ACIN1, GAS6, GRB2, BAX, RTN4, ELMO3, JUND, PDE1B, ERCC3, MAL, SIPA1, ADORA1, CRADD, TIAL1, CD38, EDARADD, APOE, TFDP1, BCAP29, BCL2, SIAH1, DNASE1L3, CASP2, ADGRE1, PSEN2, CASP9, PIN1, TRAF3, ADRA1A, SEMA6A, PPP2R1A

Column: 1471-2164-11-272-S2.XLS-WTvsWTSTS-WT_vs_WTSTS
Genes (69): GSTA1, MCL1, TP53BP2, ACIN1, TP63, TSPOAP1, TFDP2, RELA, OPA1, CIDEA, CASP4, HDAC3, TRAF3, ANK3, NLRP3, TAX1BP1, BAX, HDAC1, NLRP1, YWHAZ, SERPINB2, CDC37, UNC13B, PRODH, PTPN6, CELSR2, NOD2, POR, TP53AIP1, APTX, TMBIM6, RPL13A, DPF3, XRCC5, CASP6, NOS2, CGB5, USP7, SPOP, NME5, DFFB, ERCC3, LITAF, DEDD, LIMS1, CASP10, ATG12, EFEMP1, TFDP1, IKBKG, NLRP12, APAF1, ELMO2, VDAC1, KNG1, ERCC2, DDX41, BCL2L13, ADORA2A, ADRA1A, GPX1, RAD23B, CUL3, CD2, RTN4, CSRNP3, PCNA, TIAL1, CUL2

Column: 1471-2164-11-272.nxml--Gene
Caption: In situ hybridization (ISH) was performed as previously described [8**3**]  Probes and sequences used for the in situ hybridization experimentsJUNTNFAIP3NFKBIACASP10NALP12ERCC2DNAJA3CD38
Genes (12): RBBP6, TP53AIP1, TP63, CUL4A, PPP2CA, TP53BP2, RBBP4, MDM4, JUND, NEDD8, RBBP5, PIDD1

Column: 1471-2164-11-272.nxml--Probe
Caption: In situ hybridization (ISH) was performed as previously described [8**3**]  Probes and sequences used for the in situ hybridization experimentsJUNTNFAIP3NFKBIACASP10NALP12ERCC2DNAJA3CD38
Genes (8): TNFAIP3, ERCC2, NLRP12, NFKBIA, JUN, CASP10, DNAJA3, CD38
